Paper: PMC7979876
Source: Rummagene, which extracts columns of genes from supplementary tables. Genes are given as human symbols even where the study used another organism, and not in the table's order.

Column: 41598_2021_85354_MOESM2_ESM.xlsx-8igRpYi8ut5fKgha_CANONICAL-Unnamed_3
Caption: This resulted in 13 SNVs, 3 of which were located on chr17 (Supplementary Table **S1**)  Supplementary Information 2
Genes (9): IGLL5 TP53 TAF15 PIM1 CD79B NOTCH1 NIN CBL SDHA
